Paper: PMC3900665
Source: Rummagene, which extracts columns of genes from supplementary tables. Genes are given as human symbols even where the study used another organism, and not in the table's order.

Column: pone.0086907.s002.docx-0-Cytokine
Caption: antibiotic-treated mice at 12 months after treatment, compared to uninfected, age-matched controls (Figure 4, **Table S2**)  Statistical difference probability values of various cytokine cDNA levels in tissues of Borrelia burgdorferi - infected mice at 12 months following treatment with antibiotic or saline, relative to age-matched uninfected mice. (DOCX)  Click here for additional data file
Genes (12): CCL19, CCL2, CCL21, CCL7, CCL8, CXCL12, CXCL13, IL10, IL2, IL21, IL4, IL6
